Paper: PMC10814352
Source: Rummagene, which extracts columns of genes from supplementary tables. Genes are given as human symbols even where the study used another organism, and not in the table's order.

Column: cancers-16-00435.nxml-Table_1-Target
Genes (6): CD274, CD47, CHI3L1, CTLA4, ICOS, VSIR
